Paper: PMC4387070
Source: Rummagene, which extracts columns of genes from supplementary tables. Genes are given as human symbols even where the study used another organism, and not in the table's order.

Column: v1.xml-Table_2-Genes
Genes (11): CXCL10, CCR2, GAPDH, CCR5, HPRT1, CCR1, CCL2, GFAP, CCL3, CCR4, CCL4
